Paper: PMC6617152
Source: Rummagene, which extracts columns of genes from supplementary tables. Genes are given as human symbols even where the study used another organism, and not in the table's order.

Column: foods-08-00206.nxml--Gene_Names
Caption: blot using antibodies previously validated as described in Guillemin et al. [15] by western-blotting (**Table 1**)  Gene names and protein namesCRYABPARK7MyBPHENO3TP53CAPN2
Genes (5): CAPN2, CRYAB, ENO3, PARK7, TP53
